Gene lists read by software from the paper's tables and supplementary files (Rummagene). Names were converted to human gene symbols, whatever the organism studied; row order is not kept.

Genes (26): CDC20, CKAP2, TK1, BUB1, PRC1, KIF2C, KIFC1, KIF20A, HMMR, KIF18A, GTSE1, HOXC10, UBE2S, TPX2, LSM14B, PIMREG, TACC3, DLGAP5, ZWINT, ECT2, UPF3B, UBE2C, PLK1, KIF22, INCENP, SGO2
Column: pharmaceutics-13-01553.nxml--Protein
Caption: Quantification of proteins appearing in Figure 5A. Values are log2-fold relative downregulation (shades of blue) and upregulation (shades of red)CDCA8SGO2HIST2H3AGTSE1BIRC5TACC3NUSAP1INCENPUBE2SPTTG1TPX2BUB1ZWINTCDCA3LSM14BDLGAP5HMMRPIMREGMKI67CCNB1PRC1TK1CENPEANLNAURKAAURKBCDCA5CENPFKIFC1CKAP2CDCA2GMNNCDC20SPDL1UBE2CKIF2CKIF18AKIF22KIF20APLK1TOP2AUPF3BECT2HOXC10CCNA2

Genes (45): NUSAP1, UBE2S, ECT2, PLK1, KIF18A, CKAP2, CENPF, ZWINT, PTTG1, CDCA8, AURKB, CCNA2, SPDL1, CENPE, CDCA3, PIMREG, CDC20, HOXC10, CDCA2, TK1, CCNB1, AURKA, KIF20A, GMNN, SGO2, H3C15, LSM14B, DLGAP5, HMMR, TOP2A, PRC1, BUB1, TACC3, UBE2C, CDCA5, ANLN, UPF3B, KIFC1, MKI67, KIF22, GTSE1, KIF2C, BIRC5, TPX2, INCENP
Column: pharmaceutics-13-01553.nxml--Gene_Symbol

Paper: PMC8538197
